Paper: PMC10849790 (part 1 of 7)
Source: Rummagene, which extracts columns of genes from supplementary tables. Genes are given as human symbols even where the study used another organism, and not in the table's order.

Column: CPR-57-e13545-s008.txt--gene
Genes (2464): TACC1, POSTN, PPDPF, CENPT, TRPS1, INCENP, EIF4A2, PHLDA2, RPL27, PSPH, KIAA1671, S1PR3, TMSB15B, NOC2L, RRAS, MYL1, MT-ND5, NBEAL2, AHSA1, TWSG1, HPGDS, SMC6, U2SURP, RPA2, MYOG, EVI5, COL4A2, RAD18, YTHDC1, EIF4E, TJP2, CACNG1, FAF1, ABLIM2, SPTBN1, AP3M1, NUP43, RCBTB1, S100A10, MAP1LC3C, TSHZ3, SMTN, GNAQ, RPS3, TDG, PTK2, CYFIP1, DOCK1, SNRPA1, PSMC3, RPL26L1, PBX1, PDE10A, LTBP1, RNF126, PTBP1, PPP6R3, SUV39H1, GNE, TBL1XR1, PENK, INSIG1, NFIB, BICC1, POGLUT2, SYPL2, HAUS1, MAEA, TMEM38A, LRRFIP2, STRAP, HIPK3, STOX2, SMG6, HSPB8, ADH4, H2AZ1, FBXL17, ERLIN1, NDC80, EXOSC10, ITPR2, CBLB, EMP1, HSPB2, NAV3, SNRNP25, UTP3, BRD8, TP53RK, CSE1L, FNDC3B, MRNIP, PRRG4, SOX6, MYH10, ATP6AP1, PLCE1, DUSP7, COQ8A, EIF1, ERBB3, UBE2Q2, MRPS26, CISD2, PPFIBP1, CD63, LSS, SIPA1L2, GCSH, DHODH, SLC16A1, CRIM1, G0S2, MT-CO2, UBB, GOLGB1, MIB1, FKBP5, RREB1, RBM38, FERMT2, HSPA8, CEP170, TNNC1, ZNF106, TAF3, SLC25A39, EEF1B2, RPL34, ATAD5, LMCD1, BCAP29, MAPK13, SEMA6A, NDUFA2, SLC25A6, NUB1, DHX38, XYLT1, PKIG, MAP1LC3A, CXXC5, SETD7, CEP43, LSM12, HOXA3, TERF1, TNS1, TMED2, ITGB1BP2, EML4, AGRN, MAGI3, JAZF1, PDLIM3, SASS6, EGF, CTSD, NASP, ACTA2, FAM133B, PTP4A2, TTYH3, BZW1, BYSL, WEE1, CACNA1C, SNX1, HNRNPH3, TBL2, SEC24D, TUBA1C, HSF2, CIT, FGFR1, THY1, PPRC1, PPP3R1, KLHL36, EIF5, GINS1, AFAP1L1, MYL6, MBNL3, NCOA1, LAMP2, NUP205, MMP28, IFT20, DDR2, MACROH2A2, HP1BP3, CACNA2D3, ATG101, SGCA, MGST1, OAZ1, FAU, CTSV, KLHL30, CENPX, DYRK2, CAMK1D, RPS25, NCAPD3, RPL3, PGP, TMOD3, POLR2L, SOX4, LDB2, TMEM177, LARP4B, HNRNPA3, DCN, RAB5C, COPB2, NAV1, TOP2A, CNPY3, TOMM22, ZC3H3, ANXA1, MOB3A, ADRM1, NR2F2, RNF130, ANP32B, GPI, USP36, CALM1, CLSTN1, XRCC5, DISP1, SSB, MYL11, CTDSPL, DGUOK, RAMP1, GABBR2, TSHZ2, ANK2, C1D, STC2, HECW1, GRB10, RRAD, COMMD3, CACNA2D1, EIF4G3, AHDC1, MRPL12, NCAPG, GDI1, DIP2C, LIMA1, RBMS3, NOP56, SAMHD1, NUDT21, ERBB4, TXNL4A, PCDHGC3, NOLC1, BCL6, TNNC2, NEK9, CELF2, SSBP2, MRPL15, TRIM8, P4HA3, NT5DC2, GMDS, UGDH, MICAL2, LDB3, BMP2K, CKAP2L, PALS2, SIK1, MCM4, TUBA3E, SF3B3, NDUFV3, SSRP1, ATP6V1D, FDPS, RAD51B, CCNL1, MT-ND2, CREBBP, PXDN, CRLS1, IGF1R, RPL7, ATP1A1, PHYKPL, ADAMTS6, NDUFB1, PTGES2, WDR75, MAMDC2, MT-ND4, USO1, MRPL27, ATP5PD, TPM3, SUMO3, USP2, SOX5, CHMP1B, TMED10, RPL15, CSRNP1, ZNF618, CDH2, NOB1, KIF24, ATP5MC3, MRPS12, TCERG1, EFHD1, SIVA1, UTS2R, SPIDR, TAPT1, NRP1, DNAJB2, ITSN1, ACTN2, ZNHIT6, YY2, MDN1, MMP16, HNRNPA2B1, SLC9A7, MYL4, DTD1, AHCY, DAZAP1, FBXO5, ORC5, FBXW7, NUTF2, RDX, MSRB3, PDE3A, TNNT2, PDIA6, NDUFB5, ZNF385B, SGK1, RNPC3, ADSS2, HPF1, DNAJC9, TSC22D4, GINM1, FEN1, GRID1, TWF2, NRIP1, GEMIN6, ZMIZ1, NFYB, COX5B, PRRX1, PSMA2, BASP1, UBE2I, DNAJB5, EHD2, CKAP2, SUMO1, GOLIM4, TUBB6, KIF13B, MRPS5, MRAS, EIF5A2, SKA3, AKAP12, PLOD2, CDK1, SPC25, CMPK2, DDX24, ANKRD11, SF3A1, TENM3, MAK16, FSBP, BRPF1, MAPK4, RPL39L, NMI, RCHY1, RPIA, PRDX3, ETV1, YBX1, GOLT1B, MEGF10, VEGFC, CAPN15, PLIN4, FLNB, OSTF1, AFDN, CAVIN4, FRZB, EEF1A2, ATAD2, RPS15, GRSF1, EN2, FAM135A, DAP3, C1QBP, EIF2S2, MYO1B, DUSP14, OSER1, FTH1, UBR7, MSN, MCU, SNX24, SYNE1, CHLSN, KLF6, ANTXR2, ARPP21, TCOF1, GLS2, CASS4, IQSEC1, PLXDC2, RAB20, SMARCE1, CCSER1, YWHAB, BTBD1, TTL, RPLP2, ARB2A, RSBN1L, PARP8, TMEM47, PRRG3, TPST1, WSB1, PARVB, GPX7, LMOD2, APC, POLR3K, KLHL41, TSSC4, RAN, CAV3, CNOT12, PPIA, SNX11, PLPP3, PSMC1, USP1, EIF4EBP1, CCT2, CDCA3, CCDC137, EFNB1, SRGAP1, ACTG1, RBP5, PHACTR2, HSPA12A, CENPH, NTNG1, FAM53A, GRAMD1B, TUBB4B, CTSK, BAHCC1, SNCAIP, MSTO1, PUM2, NUCLEOLIN, PLCL2, TCF20, DGKH, UQCRC1, UTRN, MRPL39, SRRD, FSTL1, NDUFV2, RIC8A, VRK1, ARK2C, GPC4, OXR1, TP53BP2, RPL12, FKBP3, IDH3A, ZNF423, RASSF3, MAP1A, ESD, ATP5F1D, TLE5, TUBB, HNRNPH2, TMEM263, MT-ND3, WWTR1, DCPS, TRA2A, C2CD5, CACYBP, TWIST1, DECR2, NWD1, U2AF1, IFNGR2, FBXL22, RIF1, OBSL1, BCOR, DCLK1, ID3, TMED7, EYA4, CIP2A, CNN2, PTPN3, HNRNPDL, SLC31A1, ZNF326, UQCRQ, ANKRD10, COX17, BLM, ARHGEF6, MCTS1, FOSL2, WNK1, SRF, TDRD3, SFSWAP, LYRM4, DNAAF9, CYB5R1, RHOB, TNPO1, MYCBP2, POLR1F, SYNM, PRDX4, CRLF1, OLFML3, SEPTIN7, NUP155, FBLN1, SRSF2, HM13, KIF1B, EZR, ZMYND11, HYOU1, YTHDF2, PDS5B, APP, CLK4, ZFHX4, TKT, IL1RAP, MYH9, MAP4K3, SSR3, KIF26A, GADD45B, MYF6, TAGLN2, TMEM258, MRPS11, WDR5B, SEC61G, NUDT1, ATP13A3, NUP85, SH3D19, ACAA2, NUP107, MAD1L1, MET, FKBP7, CAVIN1, MRPS6, GLRX5, MTURN, PSMB6, RALB, AARS1, ABHD17B, GPC1, NUMB, CHRND, EPS8, ARHGAP28, PCCA, AP2M1, RASA2, IRAK2, ID2, MED13L, RASAL2, EGR1, KPNB1, ERC1, FRMPD4, MYCL, COL3A1, ARL3, NBL1, IFT22, JMJD1C, RUSC2, ARHGAP12, MIS18BP1, KIF4B, ADCY2, MED6, EPB41L4A, GOLGA7, WDR77, NFYC, SRXN1, IFT57, MEX3A, USP18, CCT6A, PFN2, NEO1, MTSS2, EXT1, RNH1, CNOT2, FKBP14, SURF4, BSG, RFC1, TMEM182, SHISA4, SNX21, ITPR1, DAPK2, PDLIM1, RWDD1, PRRC2C, NUSAP1, CASTOR2, MAGI2, GPR68, DDOST, TNNI2, SMYD1, CLSPN, KCTD9, HAT1, EXTL3, LMO7, INO80, LEPROT, ZNF407, BTF3, CPM, NOP2, PEBP1, GNB1, ETV5, CAST, YWHAH, RPA1, GABPB2, REPS1, TCF15, DYNC1H1, RBM26, KMT5B, SMDT1, PSMD2, RCN2, GSK3B, GDPD5, PRDX1, ALPK3, TOP1, PLCB1, HS3ST5, NBEA, PRKAR1B, SKA2, ANKH, SMNDC1, LUC7L3, HAUS3, KIDINS220, PSMD1, PTPN2, SH3BGRL3, ATP1B3, CSNK1D, PFKP, RPS17, ERG, BZW2, HDAC4, LSM8, COL5A2, COMMD1, LAMB2, CACNG4, CA8, CMTM8, KDM3A, DNLZ, PKP4, CCT7, IMPDH2, PTPN4, SNTA1, PTRH2, RFC2, COL6A3, EBF3, ZNF593, SH3KBP1, HBEGF, LUC7L, RAP2B, ANAPC10, RRBP1, CHST9, MRPS22, HMOX1, EIF3F, CUEDC2, CCND2, EPHA3, CENPI, ACAD9, FOXK2, SETD5, GOLM2, SERINC3, ATP6V1G1, TRIM35, NDUFA5, PPP1R14C, TFDP2, SMCO4, KAZALD1, RPL22, RPL36AL, RHOJ, RPL36, NEK2, ZNF703, CLNS1A, MTFR2, SNRPB2, CHAF1A, ARHGAP39, TMEM185A, MDFIC, FLOT2, ANLN, NME2, FOXP1, ILF3, SNX2, NUP35, CCNL2, PHLPP1, SDHAF2, NDUFA8, FASN, NPC2, WIPF1, CLTA, BRCA1, KIF18A, LBR, IFIT5, FOS, PSMA5, NUDC, RBBP4, MGAT3, NAV2, CDKN3, MSH2, PAX7, SPDL1, ZNF462, EXOSC1, TFDP1, RPL13, EIF2B2, PDE7B, SLC7A3, LRBA, TMPO, TIMM17B, SACS, SERPINB10, SPRED1, RPS20, MBNL2, FHOD3, BAK1, ARID2, OSBPL10, MANF, TPR, RALBP1, CAP2, SASH1, SRP72, CD99, SRSF7, CSRP1, MTSS1, ACTR3, ZWILCH, FXYD6, CCDC91, FGFRL1, CERS6, EIF1AX, MPC2, AURKAIP1, RALA, DTYMK, LTBP2, GNAI3, IFIH1, PLIN2, ZCCHC24, AQP1, IFI6, TUBA1B, MTF2, DHCR7, OCM2, SETBP1, DPYD, ASAP1, ST3GAL3, DNAJC18, LAMA4, NET1, ARL4C, PPP2R2D, ZYX, CENPF, ARHGEF7, PDGFD, JPT1, EDIL3, ANKRD28, LRPPRC, ABCC4, APOA1, TGFB3, GNL3, C11orf52, HDDC2, POPDC2, KPNA2, PNRC2, MYL10, ADAMTS20, LIFR, ARHGEF12, RALY, NREP, GSTO2, VLDLR, CACNA1S, TET2, CD164, TMEM64, CENPN, LRP6, SMCHD1, CARHSP1, STXBP5, PHKG1, STAG2, OAT, KATNBL1, OASL, TRAP1, MSMO1, ADGRL2, TMEM26, UBE2G2, SNRPD3, LHFPL2, BORA, MTA3, MYMK, RNF128, DNAJC7, MLLT10, CETN1, PSMB3, HMGCS1, PAPSS1, CENPS, EXOSC7, PPCS, TCP1, MYLK, UST, PRIM2, HNRNPUL1, RPL27A, EYA2, COXFA4, MT-CO3, GPX1, PAXBP1, CNKSR2, UCHL5, TCF12, TTYH2, STT3A, CTNNA2, COG5, ANXA5, RTN4, PPIF, PCNA, SLC38A2, CEBPZ, B4GALT5, TXNDC17, ATF3, FAM107B, EXOC2, DLG1, PSMC3IP, PSPC1, SBF2, TNNI1, SC5D, RPL7A, PSMA3, MYLK4, PLPP1, AFF2, PREX2, DPY30, NCAPD2, CALD1, TNC, RPL38, RPL17, UCHL3, TMEM9B, FGF13, RAP1GDS1, NDUFB2, MYO9B, ARL6IP1, TUBG1, LDLRAD3, XPA, MGME1, SH3PXD2A, FNBP1, LSM3, PIGS, RPS27A, GCDH, AK1, ANAPC1, NOX4, MFGE8, KHDRBS2, NPM3, NRBP1, CHKA, MIF, TRAK1, PDZRN3, RFC3, MSH6, KDELR2, AKR1B1, HECW2, MLEC, PTPN14, LEUTX, IFRD1, RHOC, TNFRSF19, ARFGAP1, MYBPHL, FXR1, ADAM12, CSRP2, SRSF6, FRMD3, RBFOX2, ANKRD13A, HSPA5, JAG2, USP34, POU2F1, TRIO, MYOM1, CAPN11, PPP1R12A, RNF150, MTOR, TNNT3, PGK2, NPR2, ZFHX3, ZNFX1, VDAC1, HTRA2, SMC5, MICU2, ITGB1, POP5, IFI27L2, SNRPN, PSMA6, MYOM3, HIGD1C, RAPGEF1, LPCAT3, GPM6B, RFX3, KCNG2, EPDR1, ARHGAP19, POGLUT3, MICU3, ZEB1, TMEM50B, TGFBR3, EYA1, MRPL57, DDX54, S100A1, RUVBL1, STMP1, SPON1, SUGT1, FTSJ3, NUAK1, PACSIN3, ITGAV, DAP, TUBB2B, GSR, OSBPL5, KREMEN1, PFDN4, LRRC17, REV3L, EI24, SERF2, RHOBTB2, RRP15, UBE2D2, EIF3E, TSN, HPRT1, HMMR, KANK3, PKLR, TFPI2, SEMA6B, NFATC3, CD44, SDC4, ADK, KLF2, GALNT1, VMP1, STXBP5L, COL5A1, FRMD4B, MRPS28, UCK1, SDK1, CDV3, NDFIP2, PTPN13, TCEA1, AP3S1, OGDH, ADAMTS17, GUSB, TAGLN, GNAI2, ELF1, TMEM131, CADM1, RPS14, ZC3H15, AHR, NECTIN3, NRK, ELK3, KMT2E, SUCLG2, TSPAN4, DEPDC1, CTPS1, SNX3, EZH2, SAV1, FECH, PMVK, GOT1, TLE4, RIMBP2, BICD2, KIF18B, TMEM115, PCM1, PSMC5, PALM2AKAP2, TPMT, RHBDF1, DEK, RPL37, MRPL34, BCAP31, PHF20L1, DBN1, HADHA, NPAS3, RPL6, RPS6, GPR158, DHCR24, SIX1, TTK, FZD9, ARID4B, ANK3, HNRNPA1, RASSF8, PRR5, NDC1, LMO4, HSPE1, LIMD1, ELOF1, SRL, HDAC2, PCSK5, WDR3, NACC2, CCDC88C, PACS2, TP63, RNF122, ARHGAP5, SH3GL1, IPO9, SSBP1, RPL35, FOXP2, SP3, ZMYND8, CYRIB, CNTRL, SLC4A7, SRSF5, ARHGAP42, RAB3IL1, SYNE3, NFIA, TGFBI, SENP6, DNAJC1, LSM5, DIAPH3, WDR43, SSR1, GYG1, ATG4B, HJURP, ELOVL5, YWHAZ, ATOH8, G2E3, ZBED1, FAP, ECT2, FMC1, HACD1, HSP90AB1, TRIM55, STAT5A, RBBP6, SEC31A, COPZ1, WWC2, ITPK1, DIAPH2, RPL37A, PSMC2, FAM120A, MTHFD1L, RPL35A, UBE2S, ACTR1A, PRKAR2A, MYO9A, CDC20, G3BP1, FANCL, ALOX5AP, SPOPL, CKAP4, PBK, SMIM29, NIFK, SDC2, RPL24, PARD3, CHRM4, CACNB1, WNK2, COP1, ZNF608, FNBP1L, DAAM1, STARD13, FEZ2, UBE2C, CCPG1, SLC35E3, RPL7L1, FNDC5, HMGB1, SMPX, TSPAN18, BRD3, DDX3X, HIC1, COPG1, CTNNB1, DRC4, PRPF8, DCTD, PCNT, PDIA4, DNAJC8, LDHB, FILIP1, TTC9, CENPU, LAP3, LRRC20, LDLRAD4, TPM4, CAMK2A, CD81, NEK6, PFKM, CAVIN2, BCLAF1, HMGA2, MELK, AMPD3, FAT3, DKC1, PPP2CA, KIAA1217, TFAM, NHP2, BUB1, LTA4H, NRXN1, KIF2C, DHRS4, GJA1, TIPE3, DMD, HSPG2, AFAP1, ARHGAP18, CAMK2D, NRF1, TIMM8A, CFL2, SF3B5, RAPH1, EXOSC3, RPLP1, PALD1, MRPL32, EBF1, ANKRD44, SESTD1, CNBP, GCLM, BMS1, ALDOC, EPHB1, EBNA1BP2, DST, NCALD, PDXK, BTC, CDKN1B, KCTD2, TEAD4, PDIA3, TM6SF1, SLC20A2, FAR2, DYRK1A, ENAH, FN1, TPK1, MT-ATP6, RBMXL1, ST6GALNAC4, GPD2, SMC3, FABP7, ILK, HSPH1, UHRF2, SLC2A14, REEP1, LYAR, LUC7L2, RPL29, TACC3, CORO6, CCDC50, SET, LY6E, TIAM2, GPX4, UBE2T, THYN1, GABPA, DEGS1, CPLANE2, CRYAB, CRY1, RSRC2, CCNB1, ANGPTL4, SEC61B, CREB5, KHDRBS3, PDIA5, ANTXRL, HHLA2, DDX5, FUS, MAF, POLR2H, USP25, CPE, PRKCE, TMEM167A, MRPL24, RIMKLB, NECTIN1, TBC1D5, AUTS2, TIMM44, ECRG4, SOBP, TRIM63, CHD9, TAFA5, PAPOLB, CLTC, CENPW, NDUFB3, QKI, PPIL1, SQSTM1, HMGB2, CKB, RPL10A, ACADL, TSPAN2, NOTCH2, MPPED2, WAC, MPV17, PDLIM7, TPT1, MRPS21, PLAC9, URM1, IL4I1, FHL5, DLC1, KLHL9, CDH15, ORC6, ACTC1, MRPL17, TPD52, CMTM3, NFIL3, TRIM25, GSTK1, JUN, ADSS1, TOP2B, LARGE1, NSMCE3, ATXN1, PHF5A, ANKRD1, TUBAL3, YWHAQ, RPS27L, PTPRG, ATOX1, RBBP8, NPEPPS, PCNX1, BBX, GLO1, NOP58, ARHGAP6, CREB3L2, GATD1, NAT10, STARD8, LARP4, KANK4, SPARC, DENND2B, NEXN, SBNO1, PAICS, GAB1, PDGFA, AEBP2, GADD45A, ELOC, TCF7L2, CDC42EP3, C1S, UHRF1, SAMD4A, USP6NL, ORC4, LYSMD2, MAFB, PARP1, AEBP1, NDUFB4, ANKRD2, THSD4, MAP4K4, FKBP1B, RAD23A, CCDC80, HSPD1, PTEN, YBX3, VIM, ASB5, NPLOC4, SRBD1, CHD7, BIRC5, STAT1, NTMT1, ACOX1, DMGDH, KLF12, AP2A2, TXNDC5, MYLIP, NPM1, MT-ND6, SLIT3, TPM2, PTTG2, SLK, RPS29, SQLE, PLXNA1, ZNF207, CARMIL1, ECI1, KIF13A, ATP11A, UBE2E2, TAPBP, MEF2C, TOMM6, MAT1A, BRD2, FDFT1, KIF14, E2F1, TFRC, ERLIN2, ACSBG2, TULP3, MACF1, SSR2, SERP1, CDCA7L, MXRA8, VGLL3, SERINC1, TLE1, PSMD4, CRIP1, RPS24, SLC5A6, DRG1, GAPDH, C10orf71, ABCC5, RRS1, AIMP1, CST3, LAPTM4B, EDNRA, ERH, SVIL, WIPF3, CCND1, CRELD2, SLX4IP, IGFBP4, THOP1, CMPK1, RICTOR, COX7C, TRIM54, SERPINF1, SRSF1, CTCF, AHCTF1, SEPTIN9, STOM, CLMP, IQGAP1, CDC5L, ACAT1, KCNJ2, SVBP, SWAP70, DGKZ, SEC63, FHL3, SORBS2, CDK2, NIP7, NUP37, ID4, SPRY2, DLGAP5, LARP1, WWOX, COL6A1, ADSL, SKI, UQCRFS1, NFE2L1, ARL8A, METTL5, MCM5, THOC2, GXYLT2, FKBP1A, MDK, SYNDIG1L, ZFC3H1, POLDIP2, PIP4K2A, MYPN, TMEM63B, LSM6, ACTR6, SERPINE2, NUCB2, NDUFA6, CASZ1, CRIP2, ALYREF, PHF20, RNASET2, EXOC6, MYOZ2, ACVR2A, MRPL40, ST3GAL1, KIF9, UQCR10, HNRNPAB, TMX4, DHX37, MRPL33, TIMP2, GBF1, MGST3, GAPVD1, WDR76, PRKD1, ANXA2, HAUS6, MYOD1, SREBF2, GNPDA1, POLE3, SPART, FOXN3, BRD1, PCDH19, ARHGAP21, SOX8, CNOT9, TMED5, RUVBL2, LRPAP1, SDF4, UBL7, CSNK1E, MAP7D1, CIAO2B, LAMB1, RAB24, SHISA2, MPP1, PAFAH1B2, TNFAIP6, VCP, PRKAR1A, HSPA9, ETFA, SDCBP, MED28, SRSF3, CENPP, RBM3, MVD, MUSK, PBXIP1, ELOVL1, HMGN4, HTRA1, NDUFS6, LAMA5, BNC2, PCDH7, PPFIBP2, MEIS2, SNRPE, CNN1, NDUFB8, TNFSF10, NLGN1, MT-CYB, CHRAC1, CHURC1, LDHA, KNSTRN, HNRNPM, SAT1, KLHL2, RPL11, MT4, RANGAP1, PLEKHO1, SRPK2, TES, TRPV2, APOBEC2, TMEM39A, NECAB3, NUP58, H2AZ2, GPHN, WIPI1, BCL2L10, KIAA1143, ACTB, PHPT1, BMPR1B, RPS21, PTX3, ABHD14B, UBA52, ABI1, DCTN2, AKAP9, HDLBP, DTD2, PITX2, MAP2K2, PGD, PCF11, TOM1, FAT1, PGRMC1, PLXNA2, HDAC7, PSMD10, EIF4A3, ARID1B, CTTN, MYBPC3, ENY2, VPS41, NUP153, RPL18A, MRPL51, SEC11A, AGAP1, TTC31, RPL32, PEX10, WLS, NDFIP1, PPP2R5A, CTSA, KLF13, PDCD10, FYN, CDC45, SNAI1, LSAMP, RB1CC1, ROCK1, PSMD7, HSP90B1, BEAN1, FGFR4, CHN1, MFAP5, GADD45G, ARF6, PDHA2, EFEMP1, ACOT7, ADNP, SYNCRIP, PPL, SDK2, RPL8, RPS16, SH3BP5, EHD3, RNPS1, MAPRE1, CENPK, COPS9, DISC1, NFU1, TPI1, UBE2N, KATNA1, UNC45B, BID, CAPRIN1, ANKRD39, LONP1, POC1B, PRPF38A, TMOD1, PLEKHA5, IPO5, PSMA7, COL12A1, DNPEP, TK1, NDUFB7, LRIG1, PPA1, CDKL5, RPS15A, NACA, RFC5, PPP1R9A, ASF1A, TPX2, EEPD1, BIRC6, DBNDD2, TEX10, TNFAIP2, HNRNPR, PTPRF, PRNP, SMIM3, ATL2, MARCKSL1, CKAP5, HMGB3, ODF2, LGMN, MAFA, USP10, CELF1, TMSB4X, RPF1, P4HB, MYC, PAM, PGAM1, OAF, ESPL1, SRSF11, DHFR, RBM14, AURKA, DDX46, ATAD3A, FKBP11, HSPB1, SLC10A7, FGF10, MAGI1, S100A6, CEP85L, MOB4, TIMM13, SLC25A13, GKAP1, TJP1, HK1, ABRACL, MOSPD2, ZRANB2, CYRIA, JPH1, HPCAL1, LPL, USP22, RTTN, FRYL, RALGAPA1, NDUFB6, UBE2B, AOPEP, SLC4A4, MAPKAPK3, ADGRA1, H3-3B, MARCKS, PLS3, RPN2, PDE3B, MSX1, RAI2, SMARCA5, TSPAN6, HDGF, H3-5, SLC25A5, MTFR1L, TNIK, IL17RD, RPS28, DUT, SH3GLB1, SMARCA2, BAG2, MT-CO1, ZNF521, TNFRSF1A, TOMM20, PTK7, SGCG, PRELID1, CDC42BPA, BAZ2B, XPO1, SLC38A1, BRAF, EPC1, TNFRSF21, SRSF10, TRIB2, MYO18B, ZEB2, AKAP6, MBOAT2, PPP3CA, CASK, CLASP2, FKBP4, RGS3, PSIP1, ARMC7, PLK1, CHCHD10, QPCT, MCPH1, SEC61A1, LMNB1, MYCN, TARDBP, PDCL3, TGM2, PIN4, ESRRG, RHEB, COL6A2, VAV2, TMEM158, CCNA2, SGPL1, MAGOH, MFSD2A, USP19, CALM2, PSMC6, TRIM45, CISD1, HDGFL2, ATP2B1, COTL1, ADAM10, HNRNPD, RBM33, LSM14A, SNRPF, AKIRIN2, PDLIM5, RPS10, HNRNPU, PHIP, MYOM2, MICALL1, SYNGR2, AKR1A1, LMAN1L, CCND3, ITGA6, SMARCC1, PYCR1, PARD3B, RALGPS2, AMOT, MAD2L1, OSR2, GLI3, SLC43A2, PTPRD, ATP5F1B, HIC2, MED24, OGA, MYH15, RFC4, APPL2, PRR7, BTG1, GRIA3, PTPN21, ZSWIM5, SYT1, CNR1, POLA1, ILF2, INPP5A, TRIP11, LYPLA1, XIRP1, ARHGAP11B, NFIC, FAM20C, CCT5, PPP2R2A, ABCC1, UCHL1, ATAD2B, WAS, NKIRAS2, NMRK2, BCL2, TYW3, SYNPO2L, BAZ1B, ADD3, UGP2, CERS5, KIF23, BIN1, DAG1, NUCKS1, RPL5, NAALADL2, KIAA0753, KCNC2, MCM6, TIPE1, SGCB, COPA, IDH3B, NAP1L1, RBM24, CTBP1, CKS1B, NOL9, CYP51A1, PDZD11, RAPGEF2, ANKRD17, ALDH1L2, MARK1, TNNT1, DNA2, RPN1, ALDH18A1, CCNG2, KMT2C, LHFPL5, RPS12, NFIX, RCSD1, ALDH7A1, ZC3HAV1, H2AX, BAG3, UPF3B, FSHR, ENO1, SMC2, TPM1, PHKB, LRRC59, NUDT16L1, RARRES2, ENHO, PUM1, SFPQ, PSMG3, SUSD6, P4HA1, NCAPH, LAMTOR2, TRIP13, CSRP3, ID1, RORA, TCF25, TBL1X, SURF6, TUBA1A, AFG2A, DDX27, SINHCAF, SMAD3, KIAA0232, DBI, TRAM1L1, IGFBP2, RAB12, RPL31, SGCD, BUD23, NCOR2, TMTC2, LMBRD1, CMKLR1, MUSTN1, RPL23, MAML2, NOP53, ARHGDIB, NOP14, DCBLD2, ETV6, ADGRL3, OXSR1, TGFBR2, HSP90AA1, TRIM59, PPP4R3A, COBL, SLIRP, SCN5A, CHSY3, STMN1, MCMBP, RNF123, DBNDD1, BRIX1, AIF1L, FABP3, PKIA, RSL1D1, EXOSC2, CLASP1, RBM6, NHSL1, RHOA, MMP2, SS18, MACO1, BHLHE40, SH3RF1, TOMM7, SORCS2, VPS16, UBE2H, RPA3, SRP14, EEF1D, SERPINH1, DIDO1, SEMA6D, CHMP6, PDE6D, ROBO1, MICOS10, CCDC12, ACTA1, SKP2, SAP30, CENPE, NANOS1, ABTB3, MEX3B, BUB1B, CCN1, MRTFA, PABPC1, B2M, RTF1, MCM2, AKR1B10, COL1A1, TXN, MYF5, THBS1, FAM174C, PPIB, SRRM1, MESD, MYLK3, PNN, PRDX6, LASP1, C4orf46, RRM2, MARCHF8, RACGAP1, ACTN1, ASXL3, RAPSN, PPIG, PPIC, ATRX, NDUFS4, LPP, RBM39, NDE1, MAP3K7, SLC8A3, GFPT1, SPP1, ZNF706, MYL9, DKK3, MPHOSPH10, HERC2, HELLS, GLI2, CPSF4, COPE, NDUFA13, DTNA, S100A4, PPM1K, SLIT2, DSN1, TLN1, VASH2, RPS3A, TICRR, NIBAN2, NOVA1, RUNX2, LHFPL6, SLC38A6, YPEL5, TSHZ1, QPRT, EBF2, CCDC28A, SSPN, CORO1C, MYL12A, RPL22L1, TRIM71, CHRNG, KCNH6, METRNL, ACTR2, IRF2, VCAN, CHSY1, FAM89A, PPIH, CNTLN, KLHL24, HYLS1, MID1, MRPS18C, PNRC1, NKAIN4, LAMC1, ROCK2, NCK1, CDK14, VPS50, SEMA3A, DNAJA1, SPSB4, PRKAG2, RRM1, RPS11, KAT7, ZCCHC2, LBH, ARPP19, DAAM2, EGFR, MGAT1, RAD21, APBB1, DNAJC2, MERTK, CBX3, SPEN, CORO7, FKBP9, NEMP2, POLR2E, SHROOM3, CEP350, EHBP1, GHR, KCNMA1, PLOD1, RBM10, WTAP, KIF15, PISD, RBMS1, WNT5A, ROBO2, ARID5B, NSA2, SEPTIN11, REV1, ZC3H13, LOXHD1, COL4A1, CCNI, ARPC1B, TSPAN9, UBA2, EFTUD2, CDK2AP1, HECTD2, SMC4, RBFOX1, COL13A1, CDC25B, HS6ST1, GULP1, CDCA4, ARL6IP5, ATF4, PSMB2, JAM3, EIF4G2, APLP2, PRPS2, ATXN2, USP13, ARHGDIA, LAMTOR5, BACH1, RPL9, COL1A2, S100A11, TIMP3, RHOQ, SUMO2, MOXD1, ARSJ, PRXL2A, PIGBOS1, CDK6, ANP32E, PMP22, GSE1, RAB8A, NFKB1, RASSF1, COX6A1, ASPM, RFTN2, FOXO1, CRB1, CHCHD3, CNOT4, SETD3, EMILIN2, DLGAP4, PNISR, RELL1, CBX1, DDX10, RPL14, PRKCA, C1orf21, NDUFAF6, ACAP2, DHRS7, PKD2, SPTAN1, BUB3, CASQ2, NCAM1, SYNPO2, CEP55, LRIG3, CDC42EP4, SNU13, SF3A3, GTSE1, TBC1D8, FUBP3, PTCH1, ARCN1, ATP5MF, ITPRIPL2, CSNK1G1, RYR3, MEF2D, PSMD13, IGF2BP3, ENOX1, NDRG1, UBE2F, LIMS1, CYCS, FLAD1, DCK, AP1S2, KIF11, POPDC1, RANBP1, DSTN, PPP1CA, EIF3M, TOMM70, TAOK1, ATP6V0A1, SNRPD1, ADD1, AKT3, CD47, SLC25A4, NCAPH2, LRRFIP1, ARG2, CDH13, PTPRT, SRP9, STK17B, LAMP1, MARCHF3, UQCR11, CNN3, ATIC, FARP1, ZNF622, STAG3, CDH11, MRPL58, TRA2B, GATAD1, MRPL23, B4GALT2, MEF2A, CYBA, TBX15, GSN, DCTN6, YWHAG, MT-ND1, DPYSL3, UBFD1, PTCD3, RPS7, PRR11, ATP1B1, CUBN, NUF2, RABIF, MTFP1, SRI, TXLNA, TXNRD3, ZMAT5, CHTF8, ACTL6A, GMNN, LMNA, RAD51, VGLL2, MYOT, TMEM35B, FMN1, ITM2A, HEXIM1, MRTO4, ATP2A2, DDX17, DES, EXO1, RPS8, SPRED2, SGO1, ARHGAP24, RPL21, DTX2, VCL, MYO18A, GMPPB, CLTCL1, TRAIP, ZNF704, PDK1

Column: CPR-57-e13545-s011.xlsx-muscle_vs_fibroblast-gene_short_name
Genes (618): ANP32B, RPS11, SNRPF, SUB1, UBE2G2, SSBP1, TXNDC17, MYH9, PSMD1, SEC61G, HNRNPU, MT4, ACTC1, ZNF207, EMP1, ATRX, DST, CSNK2A1, SPEN, NAP1L1, MICOS13, ANXA2, HSP90B1, HMGB1, ARL6IP5, VIM, EEF2, COL4A1, ATOX1, CDC5L, EIF5, EIF4EBP1, ALYREF, EIF2S3, TIMP3, MAPRE1, CD99, PSMC5, ASNS, S100A6, GADD45A, SRSF7, HNRNPA1, VCP, SNRPD1, RPL4, RBM10, TRA2B, TPM2, NDUFB8, PSMC3, PHB1, SPCS1, NASP, FXR1, TMSB15B, RPS28, RPL18A, PSMA3, EIF5A2, RPS17, RPL11, GRN, THY1, COX6A1, NDUFA10, PPIA, PSMB2, GNAI2, PSMB1, RPL36, ILF2, SREBF2, NDUFB4, FAM133B, HSPA8, EIF1AX, STMP1, CSRP1, RPS23, UQCRHL, PABPC1, COL5A1, DNAJC7, EIF6, TMEM258, TBL1X, POLR2E, DLGAP4, SSR2, COPG1, PSMA6, SNRPD3, GLRX5, MRPS21, NDUFS3, RPL7A, TPM1, RPL29, CHURC1, ENO1, RPL22L1, CALM2, PPIG, EMILIN2, MICOS10, NOP53, RPL17, NPM3, RAB7A, RPS4Y1, THBS1, OCM2, TIMM13, BZW2, UBE2N, RPSA2, RAD23A, CST3, DBI, FABP3, CCT2, KARS1, FERMT2, PSMD4, TOMM7, SAP18, PDCD5, PSMA5, HNRNPA3, ACTA2, DCTN2, GTPBP4, COL1A1, CCT6A, SLC25A3, SRRM1, EIF3E, RPS8, RPS13, SDC2, SNU13, SVBP, ATP6V0C, HNRNPR, PIN4, SRP9, RPS19, HINT2, SPTAN1, NDFIP1, PMP22, S100A10, UQCR11, SH3BGRL, PFDN2, SLIRP, SKP1, USO1, ARL1, PSMC2, DYNLRB1, TMED2, RPS15, TNNC2, RPL31, PTBP1, CD81, ARPC4, U2AF1, RPS14, REEP5, WAS, CALM1, MYL9, TIMP2, HM13, RPS24, NDUFB10, RPL12, ATP5ME, YWHAB, BTF3, COL6A2, MANF, DKC1, UQCRQ, LAMTOR2, DES, COX5B, NME2, NUDT16L1, EHD2, UBE2D3, UQCRB, EEF1B2, FKBP3, UBL5, COX5A, NUS1, RPL36AL, EIF3H, TMED10, SEC61B, NOP16, COX7B, UQCRC2, CARHSP1, CAPZB, MRPL23, PTP4A2, TPI1, PNN, NDUFA6, VCAN, CDKN1B, TCF12, ACTB, CYCS, COL3A1, RPL7L1, GSTM3, RPL38, RPS3, ZNF593, PSMD3, PRKAR1A, ACAA2, PSMA7, PPA1, COX17, HSPA5, RPL37A, EIF5B, PFDN5, COX7C, H3-3B, SRSF11, MAIP1, ACTA1, ATP5MC1, BZW1, EIF1, HDAC2, TOMM40L, EEF1A1, TNNI1, DOHH, AKAP9, MRPL57, COX6C, PSMB3, NHP2, NMRK2, CCT5, TOMM6, MSN, YBX1, TGFBI, RPS20, FN1, NOP58, ATP5F1D, LMNA, NDUFS7, FKBP1A, TCOF1, NDUFB2, PRDX1, BUD31, ID4, NSA2, HSPE1, RPS27A, EEF1A2, HMGB3, FXYD6, RPS29, BRI3, PSMC6, LDHB, COPB2, PFDN1, TIMM10, RPL24, HSPB1, GPX1, RPL14, PSMD6, SDHAF2, NDUFV3, CSNK1A1, MDK, PPIL1, PSMD2, RPL5, RPL35, COL1A2, SFPQ, MRPL12, NDUFB5, POLR2L, VAPB, HNRNPH3, MRPL9, NDUFC2, EIF3D, PRPF40A, CKB, POLR2F, CORO1C, H2AZ1, MYOG, PSMB6, EPRS1, PUM1, SMARCE1, GPX4, PSMD7, RPL9, BASP1, RALBP1, PHLDA2, DAD1, RPL30, MRPL35, RBM24, ARPC2, RPL23, SUMO3, MCRS1, TXN, GNL3, PLAC9, NPM1, NIP7, WDR3, YWHAH, IPO5, PARP1, PNISR, MRPL24, CDV3, ROMO1, NDUFS2, MRPL18, NDUFA12, PSMA2, RNH1, HYPK, RPS15A, NDUFB7, PDGFD, TNNC1, RPL10A, NDUFA8, METAP2, COX4I1, SYNCRIP, HSBP1, EIF2S1, THOC7, RPL26L1, GLRX3, HNRNPDL, HDGF, PDIA3, SPCS3, PDIA6, BSG, UQCRC1, SPTBN1, THRAP3, CRYAB, SET, MRPS24, JPT1, CD47, DNAJA2, PFDN6, HDLBP, RANBP1, RPL22, HNRNPA2B1, RPL7, RPL3, NDUFAB1, ATP5F1B, LDHA, MRPL43, SAT1, PDCL3, SELENOK, PPP1CA, DDX27, H2AZ2, POMP, PRRC2C, ATP5PD, ATIC, ACTR3, RPL21, CSRP2, DSTN, GLO1, PSMC1, SNRPN, CHMP4B, ATP5MJ, SNAPIN, HSP90AB1, TMSB4X, SSB, NDUFB9, SNRPE, EIF3A, SERP1, TNNI2, EIF3M, BCAP31, DNAJC2, PPDPF, NEXN, TAX1BP1, RPL32, PSMB4, CTSK, COX7A2, AIMP1, RPN1, EIF3I, PRDX4, NDUFB6, HSPD1, UBA52, PNRC1, ATP5PB, PSMB7, MAGOH, RPL35A, ARGLU1, CWC15, CAPZA1, CCND1, RPS12, ATOH8, EIF3F, MRPL33, VDAC2, DCN, TPT1, DDX5, RBX1, IFT20, EIF3J, MDH2, ZNF706, TNNT2, SNRNP27, NDUFV2, MPC2, RPS21, MYL11, ANKRD1, PPFIBP1, PLOD1, SERBP1, CACYBP, ARCN1, RPLP0, SLC25A5, TPM3, UQCR10, NDUFA5, S100A11, AARS1, IPO7, H3-5, ACTG1, ACAD9, EIF4A3, CCT8, NTMT1, NDUFS8, PSMA4, FDPS, RPL39L, NDUFB3, NDUFS5, NDUFS4, DPYSL3, EIF3L, CDH15, COXFA4, GPC1, RPL6, PSMD12, EIF4G2, ATP5MC3, ETFA, ATP5MK, DNAJC8, MRPL51, SMDT1, MBNL3, MRAS, GHITM, RPL13, COL12A1, KPNB1, MYL1, ARPC1B, MYL12A, TRAM1L1, RPS3A, GPI, CANX, FAU, EEF1D, GAPDH, BRD2, BTF3L4, URM1, DYNC1H1, TOMM20, CBX3, NDUFA13, RPS10, KPNA4, OAZ1, ATP5PF, LLPH, RPL8, ALDOC, GADD45B, ARPC1A, RPL15, MYH10, EBNA1BP2, RPLP1, ATP5MF, PPIB, YBX3, ADH4, TBCA, PRELID1, RPLP2, HNRNPAB, TMEM9B, MCTS1, IMPDH2, SLC25A6, PGLS, PRRX1, LAMTOR5, RPS2, UBE2D2, RPL37, FTH1, ID1, PRDX3, MMP2, UBE2F, TGFB2, KDELR2, EDF1, PAFAH1B1, GCLM, NUCLEOLIN, MRPL28, RACK1, NCOR2, SUMO2, STMN1, NOP56, TMEM223, NUCKS1, RPS6, NDUFB1, RPN2, TNNT3, RPS7, ITGB1, RPS16, GNG5, PGK2, NCAM1, RPL23A, RPL34, MRTO4, HSP90AA1, TCP1, POSTN, RAB6A, RBM39, RPL27, COL6A3, RPL19, RAB1B, CTSV, TIMM17B, SERPINE2, EIF3G, ERH, RAB2A, HNRNPH2, RPL27A, C1QBP, RSL24D1, COPE, RTF1, IER3IP1, ZC3H15, EIF2S2, RDX, ATP5F1C, SOD1, RAN

Column: CPR-57-e13545-s011.xlsx-muscle_vs_fibroblast-label
Genes (29): ATP5F1C, MICOS10, NOP56, TPM2, PMP22, GADD45B, COL12A1, RPS13, TPM3, TNNI1, ARL6IP5, CD47, MDK, CAPZB, RPS24, NCAM1, HNRNPR, TPM1, ACAA2, CSNK1A1, TGFB2, ACAD9, CCND1, CCT2, MYOG, CDH15, RPN2, CCT8, SRSF7

Column: CPR-57-e13545-s011.xlsx-muscle_vs_macrophage-gene_short_name
Genes (540): LAMTOR2, ATP1A1, RPS20, MICOS13, SNX1, MYOG, RPLP2, HSPA8, HNRNPA2B1, RPL14, PLOD1, CYCS, RPS15, RPN1, MRPL18, PSMA7, MSN, RPS21, PFDN2, MAPRE1, RPL39L, SLC25A6, KARS1, PDGFD, SRP9, GADD45B, SUMO2, SNRPD3, UQCRHL, DOHH, MYL1, SSR2, ARPC2, TNNI1, EPRS1, MYL11, MRPS21, UQCR11, UBE2G2, RPL18A, SET, GALNT1, RPL15, GHITM, PPIL1, EEF1A2, DNAJC2, LLPH, RPL27, RPS23, RPL38, RDX, BASP1, SUB1, COX4I1, EIF2S3, EIF2S2, RPL7L1, HNRNPA1, CORO1C, TCOF1, EIF2S1, NDUFB8, BCAP31, NPM1, ATP5MJ, NDUFS8, RPL31, ENO1, H2AZ2, ANP32B, STMP1, S100A10, CHCHD10, TPT1, NDUFB7, PSMD4, RPL34, HNRNPA3, HSPD1, URM1, ACTR2, TALDO1, CBX3, RPS12, MGST3, CD99, ADSS2, RPL7, GNAI2, NTMT1, CCT2, EDF1, ZNF593, RPL36AL, PSMA4, RPL22L1, UBA52, PSMC6, EIF3A, POMP, CD47, SYNCRIP, BZW2, RPL23A, RPS19, AP2A2, RPS10, HNRNPDL, TIMM17B, ACTA1, H2AZ1, PDIA3, COL1A1, RPS27A, ACSBG2, RPS28, NOP58, PNN, NDUFA6, TCP1, TMSB4X, NDUFB10, EIF4EBP1, SEC61B, RPS16, TNNC2, SVBP, ATOH8, ACAD9, NUCLEOLIN, UBE2F, EIF5A2, NDFIP1, LDHB, COX7C, PSMD1, RPL6, TNNI2, PRKAR1A, PSMA3, ARCN1, NEXN, YWHAH, ATIC, EEF1D, IPO7, USO1, HDGF, POLR2E, HMGB1, SSB, RBM24, ATP6V1E1, NMRK2, CKB, ATP5MK, ID1, NDUFB6, EIF3I, NDUFC2, GPX4, SPCS3, ARPC3, AKAP9, BSG, NDUFA5, DSTN, FAM133B, PSMB3, CDH15, EIF5, NDUFB9, RPL7A, SDHAF2, SNRPE, HSPE1, PFDN1, MRPL57, RPL30, PPP1CA, ATOX1, PSMB1, CTSB, NOP56, ATP5F1C, RPL23, DDX5, DCTN2, DAD1, ARL6IP5, ALYREF, HSP90AB1, IFIT5, RPL9, MRPL33, RPS8, HNRNPR, PNRC1, FKBP1A, DNAJA1, SPTAN1, MRPL28, MRPL12, COX7B, TXNDC17, EIF1AX, HNRNPU, JPT1, RPS17, ATP5F1B, INSIG1, UBE2D2, HYPK, HNRNPAB, RAD23A, VCP, RPS13, GSTM3, RPS7, UQCRC1, C1QBP, SOD1, YBX1, MRPL9, GLRX5, PSMA6, COX6C, ATP5MC1, ATP5MF, PSMB7, IMPDH2, ATRX, H3-5, PSMB4, NCOR2, ERH, ANKRD1, ANXA2, TCF12, UQCRQ, SH3BGRL, S100A6, BTF3L4, CRIP1, SMARCE1, PSMD12, RPS15A, EIF3F, MYL9, SSBP1, TPP1, PPIB, TMED10, EIF3E, FABP3, RPL37, RPL27A, CD81, PIN4, COXFA4, RPL5, MRAS, ETFA, CHMP4B, TOMM7, HNRNPH2, GCLM, SLC25A3, EIF3H, ACTB, RPL35, NDUFA13, TOMM40L, RPS3, SRSF7, GAPDH, LAMTOR5, CANX, DHRS7, RPL32, MYH9, CCT5, NHP2, EIF5B, NDUFS7, NDUFB1, MRPL35, ATP6V0C, EIF6, S100A11, DES, TXN, TNNT2, TNNC1, LDHA, MICOS10, GRN, VDAC2, RBX1, RPS4Y1, YWHAB, THRAP3, RPLP0, ZNF706, RPS2, CCT6A, TPI1, SNAPIN, RAN, RPL35A, NDUFB4, CACYBP, CDV3, UQCR10, TOMM20, ZC3H15, RPSA2, SMDT1, SNRPN, CST3, RPL26L1, MAIP1, NPM3, PPIG, EEF2, RPS29, OAZ1, PPA1, PGK2, IFI6, MT4, CRYAB, PSMA5, RPL21, EBNA1BP2, EIF3G, PSMC2, EIF4G2, PRDX1, COX17, RACK1, RPL37A, PSMC5, MRPL43, DNAJA2, SLC25A5, KPNA4, EEF1A1, CALM1, RALBP1, DLGAP4, ATP1B1, ALDOC, HSP90AA1, BTF3, TIMM13, MCTS1, PDCD5, TIMP2, ATP5ME, TOMM6, ATP5PB, CWC15, DBI, SNRPD1, PFDN5, OASL, COX6A1, HM13, MAGOH, RPS14, SKP1, CHURC1, STMN1, RPLP1, RPL3, FDPS, TGFB1, ANXA11, SEC61G, CDKN1B, TBCA, CDC5L, COX7A2, EIF3L, RPL11, ATP6V1D, HSBP1, U2AF1, NDUFAB1, S100A4, RNASEK, EIF3M, NDUFA8, RPS6, YBX3, EIF1, COX5B, ITGB1, PSMD2, COMMD4, TMED2, NDUFB5, ATP5PF, RPL8, PFDN6, SPTBN1, CTSD, NDUFV3, PPFIBP1, SPP1, POLR2L, NUCKS1, TNNT3, RPL13, PSMB2, UBL5, EIF3D, RPL29, TPM1, NDUFB3, COPE, NDUFA12, PGLS, PTP4A2, DKC1, NUDT16L1, PSMC3, MRPL51, DNAJC8, UQCRB, DNAJC7, ROMO1, RPL22, SAP18, NDUFS3, ANXA1, NME2, ARPC4, HSPB1, CCT8, GPI, SUMO3, FAU, CAPZA1, CTSK, NDUFA10, RPL12, BRI3, RPL19, TMEM9B, TPM3, NOP53, RPS11, ACTC1, RPL36, ATP6V0E1, NAP1L1, ATP5PD, ATP5MC3, ACTG1, EIF3J, PSMA2, RPS3A, ZNF207, SNRPF, NSA2, COX5A, RPL17, CAPZB, PPDPF, ARPC1B, TMSB15B, RAB7A, PSMD7, PRPF40A, HMGB3, HNRNPH3, RAB1B, PTBP1, TMEM258, MANF, FTH1, SLIRP, SAT1, PRELID1, GPC1, KPNB1, NDUFS2, ATP6V0B, GNL3, PHB1, MRPL23, BZW1, NIP7, SPCS1, MYL12A, NDUFS5, SERP1, PSMB6, RPL24, RNH1, EEF1B2, FKBP3, PABPC1, FXYD6, MPP1, PSMD3, TPM2, HINT2, SERBP1, PRRC2C, NDUFB2, THOC7, BUD31, RPL10A, GNG5, VIM, HSPA5, UBE2H, CTSV, SNU13, HSP90B1, CAPZA2, DYNC1H1, HDLBP, MDH2, UQCRC2, RPL4, NUS1, PPIA, UBE2N, RPS24, CLTA, ATP5F1D, MBNL3, CALM2, UBE2D3, H3-3B
